Paper: PMC12804678
Gene lists read by software from the paper's tables and supplementary files (Rummagene). Names were converted to human gene symbols, whatever the organism studied; row order is not kept.

Column: 41598_2025_Article_31499.nxml-Table_2-Gene_symbol
Genes (9): KIF26A, BMP7, NPSR1, GAL, DAPL1, CXCL5, PTGDR, GPR37, PPP2R2C

Column: 41598_2025_Article_31499.nxml-Table_3-Gene_symbol
Genes (9): SOX8, PLA2G2A, SAA1, ORM1, GAL, SBSPON, PPBP, DMBT1, CXCL5

Column: 41598_2025_Article_31499.nxml-Table_4-Gene_Symbol
Genes (10): FOXC1, ST3GAL4, ST6GALNAC3, RENBP, MAMDC2, CHST4, IGF1, POFUT3, B3GNT6, ST6GALNAC1
